Paper: PMC3325967
Source: Rummagene, which extracts columns of genes from supplementary tables. Genes are given as human symbols even where the study used another organism, and not in the table's order.

Column: pone.0035338.pdf-0-Gene_Symbol
Genes (24): TWIST2, CD44, CDH1, ZEB1, CLDN3, THY1, KRT14, KRT5, ZEB2, CLDN4, TWIST1, CD24, KRT19, VIM, MUC1, ERBB2, KRT17, KRT18, ESR1, CLDN7, OCLN, PGR, CLDN1, GATA3
